Paper: PMC10859377
Source: Rummagene, which extracts columns of genes from supplementary tables. Genes are given as human symbols even where the study used another organism, and not in the table's order.

Column: 41598_2024_Article_54080.nxml-Table_2-Functional_relevance_gene_name
Genes (37): AKT1 APC2 ARF6 AXIN1 BCL2 CBFA2T3 CLIC3 CX3CL1 CXCL1 DVL1 GLI1 GLI2 GLI3 GLI4 HSPA1A IQSEC1 KRAS KRT16 MAPK11 MAPK12 MYC NTN4 PAK1 PLXNA1 PRDM16 ROBO3 RTN4R S100P SHANK2 SHANK3 SLC19A1 SLC29A1 TEAD2 TEAD3 TEAD4 TP73 WNT5B

Column: 41598_2024_Article_54080.nxml-Table_3-Gene
Genes (9): APH1B ASF1B GFPT2 LFNG MSI1 OTULINL PODNL1 SEMA6C SLC30A3
